Paper: PMC4593216
Gene lists read by software from the paper's tables and supplementary files (Rummagene). Names were converted to human gene symbols, whatever the organism studied; row order is not kept.

Column: 12881_2015_Article_218.nxml--Polymorphism
Genes (6): AADAT, APEX1, CXCL8, OGG1, PARP1, TNF
